Source: Rummagene, which extracts columns of genes from supplementary tables. Genes are given as human symbols even where the study used another organism, and not in the table's order.

Genes (22): CD8A, OAS2, IFIT2, MX1, IRF7, RIGI, IFIT1, CCL4, FCGR3B, IFIT3, ISG15, ITGAM, OAS1, CXCL10, CCR2, CCR7, MX2, CD4, PTPRC, CCL5, RSAD2, OAS3
Column: main.nxml-Table_3-HUB_GENES

Genes (17): HLA-DQA1, BANK1, HLA-DRA, HLA-DRB5, TNPO3, HLA-DRB1, BLK, IRF5, HLA-DQB1, TNFAIP3, HLA-DQA2, ITGAM, FAM167A, STAT4, UBE2L3, OLIG3, BTNL2
Column: main.nxml-Table_4-GENES

Genes (34): IL10, IFNG, RIGI, CD8A, IL6, IL1B, PTPRC, CD4, STAT3, ITGAM, RSAD2, IRF7, ISG15, CD86, OAS1, OAS2, TNF, CCR7, CCL4, NFKB1, FCGR3B, CCR2, MX2, CD80, OAS3, STAT1, IL1A, IFIT3, CCL5, IFIT1, IFIT2, MX1, CXCL10, CD40
Column: mmc6.xlsx-Sheet1-Hub_Genes

Paper: PMC11751531
